Paper: PMC8632945
Source: Rummagene, which extracts columns of genes from supplementary tables. Genes are given as human symbols even where the study used another organism, and not in the table's order.

Column: Table_1.DOCX-2-mRNA
Caption: to make PCR mixtures. All primer sequences used in this experiment are listed in **Supplementary Table 3**  Primer lists for qRT-PCR  Click here for additional data file
Genes (13): AKT1, BAX, EGFR, GAPDH, GRB2, GSR, HAS2, KEAP1, MAPK1, MAPK3, PCNA, SOD1, TNFAIP6
